Paper: PMC10746608 (part 27 of 37)
Source: Rummagene, which extracts columns of genes from supplementary tables. Genes are given as human symbols even where the study used another organism, and not in the table's order.

Column: 427_2023_709_MOESM4_ESM.xlsx-SOX2_targets_enrichment-Unnamed_461
Caption: goal, we first performed enrichment analyses on the lists of the known targets of **4**  Supplemental data file 4. GO analyses of TFs KLF4, MITF, NR3C1, and SOX2. (XLSX 2673 kb)
Genes (11): ADAM10, CYP2S1, FBP1, HIVEP3, NUP93, OS9, PLCG1, PMAIP1, PTK2B, RXRG, SCN5A

Column: 427_2023_709_MOESM4_ESM.xlsx-SOX2_targets_enrichment-Unnamed_462
Caption: goal, we first performed enrichment analyses on the lists of the known targets of **4**  Supplemental data file 4. GO analyses of TFs KLF4, MITF, NR3C1, and SOX2. (XLSX 2673 kb)
Genes (11): ACER3, APOE, ARHGEF12, BLVRA, DHDDS, DYNC1LI1, ICOS, MAPK1, STAMBPL1, TFAP2A, ZNF585A

Column: 427_2023_709_MOESM4_ESM.xlsx-SOX2_targets_enrichment-Unnamed_463
Caption: goal, we first performed enrichment analyses on the lists of the known targets of **4**  Supplemental data file 4. GO analyses of TFs KLF4, MITF, NR3C1, and SOX2. (XLSX 2673 kb)
Genes (11): ADAM17, BANP, CBX8, DYNC1LI2, MGAT5, NCBP1, OPCML, PAOX, PEMT, ST3GAL1, UBL4A

Column: 427_2023_709_MOESM4_ESM.xlsx-SOX2_targets_enrichment-Unnamed_464
Caption: goal, we first performed enrichment analyses on the lists of the known targets of **4**  Supplemental data file 4. GO analyses of TFs KLF4, MITF, NR3C1, and SOX2. (XLSX 2673 kb)
Genes (11): AGPAT5, CALM1, CCNE1, CD59, EED, NPM1, RBM38, RPL27, SMAD2, ST3GAL2, WWTR1

Column: 427_2023_709_MOESM4_ESM.xlsx-SOX2_targets_enrichment-Unnamed_465
Caption: goal, we first performed enrichment analyses on the lists of the known targets of **4**  Supplemental data file 4. GO analyses of TFs KLF4, MITF, NR3C1, and SOX2. (XLSX 2673 kb)
Genes (11): DCC, GALNT3, GALT, LDHAL6B, LY6G6C, NFYA, PLK2, PPID, RPL29, SURF1, TFAP2B

Column: 427_2023_709_MOESM4_ESM.xlsx-SOX2_targets_enrichment-Unnamed_466
Caption: goal, we first performed enrichment analyses on the lists of the known targets of **4**  Supplemental data file 4. GO analyses of TFs KLF4, MITF, NR3C1, and SOX2. (XLSX 2673 kb)
Genes (11): ALG10B, CD55, COX7B, DPEP3, FZD7, MVK, NFYB, RPS3A, SMAD1, TRAT1, YES1

Column: 427_2023_709_MOESM4_ESM.xlsx-SOX2_targets_enrichment-Unnamed_467
Caption: goal, we first performed enrichment analyses on the lists of the known targets of **4**  Supplemental data file 4. GO analyses of TFs KLF4, MITF, NR3C1, and SOX2. (XLSX 2673 kb)
Genes (11): DDX5, DNM1, FZD6, GAD1, GADD45A, HIBADH, LIMK2, LY6G6F, PLA2G1B, RPL28, TFAP2C

Column: 427_2023_709_MOESM4_ESM.xlsx-SOX2_targets_enrichment-Unnamed_468
Caption: goal, we first performed enrichment analyses on the lists of the known targets of **4**  Supplemental data file 4. GO analyses of TFs KLF4, MITF, NR3C1, and SOX2. (XLSX 2673 kb)
Genes (11): CALCA, DNM2, FZD8, GAD2, GNE, GPAA1, INTS2, MX1, NPM1, SLC3A2, ZFHX3

Column: 427_2023_709_MOESM4_ESM.xlsx-SOX2_targets_enrichment-Unnamed_469
Caption: goal, we first performed enrichment analyses on the lists of the known targets of **4**  Supplemental data file 4. GO analyses of TFs KLF4, MITF, NR3C1, and SOX2. (XLSX 2673 kb)
Genes (11): CBX6, COX6C, DNM3, GBE1, HMGCR, HNRNPK, PDE4DIP, POM121, PTGES2, SMARCA2, VCP

Column: 427_2023_709_MOESM4_ESM.xlsx-SOX2_targets_enrichment-Unnamed_470
Caption: goal, we first performed enrichment analyses on the lists of the known targets of **4**  Supplemental data file 4. GO analyses of TFs KLF4, MITF, NR3C1, and SOX2. (XLSX 2673 kb)
Genes (11): ADA, AKR1B1, C1GALT1, CD2, GAP43, MAT2B, MLH1, PRKDC, PSMD11, TFAP2D, TPX2

Column: 427_2023_709_MOESM4_ESM.xlsx-SOX2_targets_enrichment-Unnamed_471
Caption: goal, we first performed enrichment analyses on the lists of the known targets of **4**  Supplemental data file 4. GO analyses of TFs KLF4, MITF, NR3C1, and SOX2. (XLSX 2673 kb)
Genes (11): ARHGEF26, ATM, CBX5, CDKN1C, COX7C, DPPA4, GALE, LSAMP, NT5C2, VEGFA, XPC

Column: 427_2023_709_MOESM4_ESM.xlsx-SOX2_targets_enrichment-Unnamed_472
Caption: goal, we first performed enrichment analyses on the lists of the known targets of **4**  Supplemental data file 4. GO analyses of TFs KLF4, MITF, NR3C1, and SOX2. (XLSX 2673 kb)
Genes (11): AGPAT2, ARHGEF28, CDKN1B, CFP, INTS6, KLHL2, PPCDC, SBK1, SMAD3, THRAP3, TJP1

Column: 427_2023_709_MOESM4_ESM.xlsx-SOX2_targets_enrichment-Unnamed_473
Caption: goal, we first performed enrichment analyses on the lists of the known targets of **4**  Supplemental data file 4. GO analyses of TFs KLF4, MITF, NR3C1, and SOX2. (XLSX 2673 kb)
Genes (11): AGPAT3, CALM1, CD6, COL6A1, GYS2, KLHL3, NCSTN, NR6A1, OGG1, TCF7, TFAP2E

Column: 427_2023_709_MOESM4_ESM.xlsx-SOX2_targets_enrichment-Unnamed_474
Caption: goal, we first performed enrichment analyses on the lists of the known targets of **4**  Supplemental data file 4. GO analyses of TFs KLF4, MITF, NR3C1, and SOX2. (XLSX 2673 kb)
Genes (11): AGPAT4, ARPC1A, CBX4, CD5, DCX, DOHH, GPAM, GYS1, INTS9, PSEN2, RAD21

Column: 427_2023_709_MOESM4_ESM.xlsx-SOX2_targets_enrichment-Unnamed_475
Caption: goal, we first performed enrichment analyses on the lists of the known targets of **4**  Supplemental data file 4. GO analyses of TFs KLF4, MITF, NR3C1, and SOX2. (XLSX 2673 kb)
Genes (11): CHST10, CLTC, ERCC4, GK2, MYH9, SLC1A5, SPTLC2, TP73, TTC5, UBE2C, UBE2G2

Column: 427_2023_709_MOESM4_ESM.xlsx-SOX2_targets_enrichment-Unnamed_476
Caption: goal, we first performed enrichment analyses on the lists of the known targets of **4**  Supplemental data file 4. GO analyses of TFs KLF4, MITF, NR3C1, and SOX2. (XLSX 2673 kb)
Genes (11): AUH, CCNG1, CLTA, COX7B, GNG2, PEX13, RASGRP1, RGS10, SCN4A, ST3GAL4, VDR

Column: 427_2023_709_MOESM4_ESM.xlsx-SOX2_targets_enrichment-Unnamed_477
Caption: goal, we first performed enrichment analyses on the lists of the known targets of **4**  Supplemental data file 4. GO analyses of TFs KLF4, MITF, NR3C1, and SOX2. (XLSX 2673 kb)
Genes (11): CBX3, CDH15, CITED1, GNG4, HYAL1, KRAS, NUP160, RAB11A, SLC6A2, ST3GAL5, TCEA1

Column: 427_2023_709_MOESM4_ESM.xlsx-SOX2_targets_enrichment-Unnamed_478
Caption: goal, we first performed enrichment analyses on the lists of the known targets of **4**  Supplemental data file 4. GO analyses of TFs KLF4, MITF, NR3C1, and SOX2. (XLSX 2673 kb)
Genes (11): ADAMTSL1, CITED2, CTNNB1, DOCK1, KLHL5, MCHR2, NNT, NUP88, OXCT1, SMURF1, VIM

Column: 427_2023_709_MOESM4_ESM.xlsx-SOX2_targets_enrichment-Unnamed_479
Caption: goal, we first performed enrichment analyses on the lists of the known targets of **4**  Supplemental data file 4. GO analyses of TFs KLF4, MITF, NR3C1, and SOX2. (XLSX 2673 kb)
Genes (11): CAPZA2, CAV1, GNG8, HYAL2, IFIH1, INTS10, LAMA2, RTN4, ST3GAL6, TAF4, ZNF354A

Column: 427_2023_709_MOESM4_ESM.xlsx-SOX2_targets_enrichment-Unnamed_480
Caption: goal, we first performed enrichment analyses on the lists of the known targets of **4**  Supplemental data file 4. GO analyses of TFs KLF4, MITF, NR3C1, and SOX2. (XLSX 2673 kb)
Genes (11): CBX2, HNF4G, HYAL3, LAMA1, LFNG, MBTPS1, PDE7A, RAB9A, RASGRP3, ST3GAL1, ZNF354C

Column: 427_2023_709_MOESM4_ESM.xlsx-SOX2_targets_enrichment-Unnamed_481
Caption: goal, we first performed enrichment analyses on the lists of the known targets of **4**  Supplemental data file 4. GO analyses of TFs KLF4, MITF, NR3C1, and SOX2. (XLSX 2673 kb)
Genes (11): BRCA1, CALCR, CNOT10, COPG2, LEF1, MLX, PRDM7, RRM1, SSBP2, ST3GAL2, TRIM4

Column: 427_2023_709_MOESM4_ESM.xlsx-SOX2_targets_enrichment-Unnamed_482
Caption: goal, we first performed enrichment analyses on the lists of the known targets of **4**  Supplemental data file 4. GO analyses of TFs KLF4, MITF, NR3C1, and SOX2. (XLSX 2673 kb)
Genes (11): ADAMTSL4, CRMP1, CTSV, GRK5, ICE2, ICMT, KBTBD7, REV3L, RRM2, SMAD6, SNTB1

Column: 427_2023_709_MOESM4_ESM.xlsx-SOX2_targets_enrichment-Unnamed_483
Caption: goal, we first performed enrichment analyses on the lists of the known targets of **4**  Supplemental data file 4. GO analyses of TFs KLF4, MITF, NR3C1, and SOX2. (XLSX 2673 kb)
Genes (10): ADAMTSL3, ANKRD1, COX7C, HMGCR, HSD3B2, IL2, IRAK1, KBTBD8, PHC1, PRDM1

Column: 427_2023_709_MOESM4_ESM.xlsx-SOX2_targets_enrichment-Unnamed_484
Caption: goal, we first performed enrichment analyses on the lists of the known targets of **4**  Supplemental data file 4. GO analyses of TFs KLF4, MITF, NR3C1, and SOX2. (XLSX 2673 kb)
Genes (10): CD38, CTSL, ENGASE, HAVCR1, HSD3B1, INO80, KIF3A, LIN9, NR3C1, SMAD7

Column: 427_2023_709_MOESM4_ESM.xlsx-SOX2_targets_enrichment-Unnamed_485
Caption: goal, we first performed enrichment analyses on the lists of the known targets of **4**  Supplemental data file 4. GO analyses of TFs KLF4, MITF, NR3C1, and SOX2. (XLSX 2673 kb)
Genes (10): ACVR1B, DPAGT1, GRK6, HS3ST1, IDS, NDC1, NR3C2, NR4A2, PCF11, PHC3

Column: 427_2023_709_MOESM4_ESM.xlsx-SOX2_targets_enrichment-Unnamed_486
Caption: goal, we first performed enrichment analyses on the lists of the known targets of **4**  Supplemental data file 4. GO analyses of TFs KLF4, MITF, NR3C1, and SOX2. (XLSX 2673 kb)
Genes (10): BMP2, CCND3, COX8A, CYLD, FGF20, GALNT12, IFNGR1, KRT86, PHGDH, RPIA

Column: 427_2023_709_MOESM4_ESM.xlsx-SOX2_targets_enrichment-Unnamed_487
Caption: goal, we first performed enrichment analyses on the lists of the known targets of **4**  Supplemental data file 4. GO analyses of TFs KLF4, MITF, NR3C1, and SOX2. (XLSX 2673 kb)
Genes (10): ACVR1C, CCND1, CD36, GALE, GALNT14, HNRNPK, IFNGR2, IL6, NPHP4, PRMT6

Column: 427_2023_709_MOESM4_ESM.xlsx-SOX2_targets_enrichment-Unnamed_488
Caption: goal, we first performed enrichment analyses on the lists of the known targets of **4**  Supplemental data file 4. GO analyses of TFs KLF4, MITF, NR3C1, and SOX2. (XLSX 2673 kb)
Genes (10): APBB1IP, ARID2, COX8A, CYP24A1, FAM120B, GALNT18, NPLOC4, NR4A3, PRMT5, RHPN2

Column: 427_2023_709_MOESM4_ESM.xlsx-SOX2_targets_enrichment-Unnamed_489
Caption: goal, we first performed enrichment analyses on the lists of the known targets of **4**  Supplemental data file 4. GO analyses of TFs KLF4, MITF, NR3C1, and SOX2. (XLSX 2673 kb)
Genes (10): ACAD8, CNOT11, ECT2, ERBB2, GLB1, HNRNPC, LMO1, NCOR2, PARP1, TTF2

Column: 427_2023_709_MOESM4_ESM.xlsx-SOX2_targets_enrichment-Unnamed_490
Caption: goal, we first performed enrichment analyses on the lists of the known targets of **4**  Supplemental data file 4. GO analyses of TFs KLF4, MITF, NR3C1, and SOX2. (XLSX 2673 kb)
Genes (10): CARM1, GALNTL6, JMY, KAT2B, MSX2, NCOA1, NR3C1, SCN7A, TAC1, TOP3A

Column: 427_2023_709_MOESM4_ESM.xlsx-SOX2_targets_enrichment-Unnamed_491
Caption: goal, we first performed enrichment analyses on the lists of the known targets of **4**  Supplemental data file 4. GO analyses of TFs KLF4, MITF, NR3C1, and SOX2. (XLSX 2673 kb)
Genes (10): CBR1, CYCS, ERCC2, FARSA, LMO2, MANEA, MAPK1, NR5A2, SIKE1, WNT3

Column: 427_2023_709_MOESM4_ESM.xlsx-SOX2_targets_enrichment-Unnamed_492
Caption: goal, we first performed enrichment analyses on the lists of the known targets of **4**  Supplemental data file 4. GO analyses of TFs KLF4, MITF, NR3C1, and SOX2. (XLSX 2673 kb)
Genes (10): COX20, GALNT10, KIT, NCOA2, NCOR1, NUP35, RAD18, SLIT3, SSU72, WNT4

Column: 427_2023_709_MOESM4_ESM.xlsx-SOX2_targets_enrichment-Unnamed_493
Caption: goal, we first performed enrichment analyses on the lists of the known targets of **4**  Supplemental data file 4. GO analyses of TFs KLF4, MITF, NR3C1, and SOX2. (XLSX 2673 kb)
Genes (10): KCTD1, MBTPS2, MRAS, NCAM1, NR3C2, PCYT1B, PDHA2, PRR5, SGK1, ZBTB35

Column: 427_2023_709_MOESM4_ESM.xlsx-SOX2_targets_enrichment-Unnamed_494
Caption: goal, we first performed enrichment analyses on the lists of the known targets of **4**  Supplemental data file 4. GO analyses of TFs KLF4, MITF, NR3C1, and SOX2. (XLSX 2673 kb)
Genes (10): CDA, HBEGF, KCTD6, NCOA3, NSF, PDHA1, SERPINA1, SLIT2, YAP1, YWHAE

Column: 427_2023_709_MOESM4_ESM.xlsx-SOX2_targets_enrichment-Unnamed_495
Caption: goal, we first performed enrichment analyses on the lists of the known targets of **4**  Supplemental data file 4. GO analyses of TFs KLF4, MITF, NR3C1, and SOX2. (XLSX 2673 kb)
Genes (10): CAV2, CCNE2, CLASP1, FYTTD1, GSK3B, NME3, PDIA3, RNMT, RPL5, SRP54

Column: 427_2023_709_MOESM4_ESM.xlsx-SOX2_targets_enrichment-Unnamed_496
Caption: goal, we first performed enrichment analyses on the lists of the known targets of **4**  Supplemental data file 4. GO analyses of TFs KLF4, MITF, NR3C1, and SOX2. (XLSX 2673 kb)
Genes (10): CAV1, CCNE1, CLASP2, FBXW10, KDM5B, NME4, PRSS23, RPL12, RPL30, ZNF3

Column: 427_2023_709_MOESM4_ESM.xlsx-SOX2_targets_enrichment-Unnamed_497
Caption: goal, we first performed enrichment analyses on the lists of the known targets of **4**  Supplemental data file 4. GO analyses of TFs KLF4, MITF, NR3C1, and SOX2. (XLSX 2673 kb)
Genes (10): ADAMTSL1, ADCY4, AMPD3, ARHGEF39, COX5A, DYRK2, FANCD2, FBXW11, LGI1, RPL3

Column: 427_2023_709_MOESM4_ESM.xlsx-SOX2_targets_enrichment-Unnamed_498
Caption: goal, we first performed enrichment analyses on the lists of the known targets of **4**  Supplemental data file 4. GO analyses of TFs KLF4, MITF, NR3C1, and SOX2. (XLSX 2673 kb)
Genes (10): ADCY2, APLP2, GLDC, IFIH1, INHBB, NME1, RXRA, TBL1XR1, TCF7L2, THRB

Column: 427_2023_709_MOESM4_ESM.xlsx-SOX2_targets_enrichment-Unnamed_499
Caption: goal, we first performed enrichment analyses on the lists of the known targets of **4**  Supplemental data file 4. GO analyses of TFs KLF4, MITF, NR3C1, and SOX2. (XLSX 2673 kb)
Genes (10): ADAM10, ADCY1, DPEP3, INHBA, RPL31, TBL1X, TCF7L1, THRA, TRIM4, UGDH

Column: 427_2023_709_MOESM4_ESM.xlsx-SOX2_targets_enrichment-Unnamed_500
Caption: goal, we first performed enrichment analyses on the lists of the known targets of **4**  Supplemental data file 4. GO analyses of TFs KLF4, MITF, NR3C1, and SOX2. (XLSX 2673 kb)
Genes (10): ADAMTSL4, ADCY7, ALDH5A1, ALG13, DPY30, IL2, LIMK2, PSMD11, RPL34, RXRG

Column: 427_2023_709_MOESM4_ESM.xlsx-SOX2_targets_enrichment-Unnamed_501
Caption: goal, we first performed enrichment analyses on the lists of the known targets of **4**  Supplemental data file 4. GO analyses of TFs KLF4, MITF, NR3C1, and SOX2. (XLSX 2673 kb)
Genes (10): ADAMTSL3, B3GNT7, CHD4, COX16, FGF17, LGI2, PDIA6, TANK, XYLT1, ZNF585A

Column: 427_2023_709_MOESM4_ESM.xlsx-SOX2_targets_enrichment-Unnamed_502
Caption: goal, we first performed enrichment analyses on the lists of the known targets of **4**  Supplemental data file 4. GO analyses of TFs KLF4, MITF, NR3C1, and SOX2. (XLSX 2673 kb)
Genes (10): ACVR2A, ENO1, GNAO1, KLHL41, NME7, PAPSS2, SLC2A3, TCF7, TIMP1, UBL4A

Column: 427_2023_709_MOESM4_ESM.xlsx-SOX2_targets_enrichment-Unnamed_503
Caption: goal, we first performed enrichment analyses on the lists of the known targets of **4**  Supplemental data file 4. GO analyses of TFs KLF4, MITF, NR3C1, and SOX2. (XLSX 2673 kb)
Genes (10): B3GNT2, BMP2, CFC1, ENO3, KCTD6, LDB2, NDC1, NPM1, PAPSS1, SUPT6H

Column: 427_2023_709_MOESM4_ESM.xlsx-SOX2_targets_enrichment-Unnamed_504
Caption: goal, we first performed enrichment analyses on the lists of the known targets of **4**  Supplemental data file 4. GO analyses of TFs KLF4, MITF, NR3C1, and SOX2. (XLSX 2673 kb)
Genes (9): DHDDS, IL6, IRAK1, MAPK12, NFYA, NR2E1, RNF135, RPL9, SHPRH

Column: 427_2023_709_MOESM4_ESM.xlsx-SOX2_targets_enrichment-Unnamed_505
Caption: goal, we first performed enrichment analyses on the lists of the known targets of **4**  Supplemental data file 4. GO analyses of TFs KLF4, MITF, NR3C1, and SOX2. (XLSX 2673 kb)
Genes (10): CD44, GNAL, KLHL42, MEIS1, NFYB, RPL7, SLC17A5, SSR4, UBB, YBX1

Column: 427_2023_709_MOESM4_ESM.xlsx-SOX2_targets_enrichment-Unnamed_506
Caption: goal, we first performed enrichment analyses on the lists of the known targets of **4**  Supplemental data file 4. GO analyses of TFs KLF4, MITF, NR3C1, and SOX2. (XLSX 2673 kb)
Genes (10): CARM1, EXOC7, FGF19, GAD1, KCTD7, NAMPT, PRIM2, RPL15, UBC, YWHAQ

Column: 427_2023_709_MOESM4_ESM.xlsx-SOX2_targets_enrichment-Unnamed_507
Caption: goal, we first performed enrichment analyses on the lists of the known targets of **4**  Supplemental data file 4. GO analyses of TFs KLF4, MITF, NR3C1, and SOX2. (XLSX 2673 kb)
Genes (9): AHCY, CASP6, CYP1B1, EEF1A1, GAD2, GNAQ, PMAIP1, SSR2, TAF9B

Column: 427_2023_709_MOESM4_ESM.xlsx-SOX2_targets_enrichment-Unnamed_508
Caption: goal, we first performed enrichment analyses on the lists of the known targets of **4**  Supplemental data file 4. GO analyses of TFs KLF4, MITF, NR3C1, and SOX2. (XLSX 2673 kb)
Genes (9): COPZ2, COX6C, GNB2, MYBL2, PIP4K2A, POLG2, PRIM1, RPL18, TFAP2A

Column: 427_2023_709_MOESM4_ESM.xlsx-SOX2_targets_enrichment-Unnamed_509
Caption: goal, we first performed enrichment analyses on the lists of the known targets of **4**  Supplemental data file 4. GO analyses of TFs KLF4, MITF, NR3C1, and SOX2. (XLSX 2673 kb)
Genes (9): AGK, AKR1D1, CBX8, FGF18, MLH1, PAX6, PLCE1, TBC1D20, YWHAG

Column: 427_2023_709_MOESM4_ESM.xlsx-SOX2_targets_enrichment-Unnamed_510
Caption: goal, we first performed enrichment analyses on the lists of the known targets of **4**  Supplemental data file 4. GO analyses of TFs KLF4, MITF, NR3C1, and SOX2. (XLSX 2673 kb)
Genes (9): COPZ1, GTF2H1, HSD17B3, MKRN1, RPL37, SCG3, SMAD2, TGIF1, VEGFA

Column: 427_2023_709_MOESM4_ESM.xlsx-SOX2_targets_enrichment-Unnamed_511
Caption: goal, we first performed enrichment analyses on the lists of the known targets of **4**  Supplemental data file 4. GO analyses of TFs KLF4, MITF, NR3C1, and SOX2. (XLSX 2673 kb)
Genes (9): GNAS, GTF2H2, NCOR2, PRSS3, SCG2, TBP, TFAP2B, TJP1, UQCR11

Column: 427_2023_709_MOESM4_ESM.xlsx-SOX2_targets_enrichment-Unnamed_512
Caption: goal, we first performed enrichment analyses on the lists of the known targets of **4**  Supplemental data file 4. GO analyses of TFs KLF4, MITF, NR3C1, and SOX2. (XLSX 2673 kb)
Genes (9): ABI2, BACE1, CPSF4, DDX5, NR6A1, RPL39, TAB3, TGIF2, UQCR10

Column: 427_2023_709_MOESM4_ESM.xlsx-SOX2_targets_enrichment-Unnamed_513
Caption: goal, we first performed enrichment analyses on the lists of the known targets of **4**  Supplemental data file 4. GO analyses of TFs KLF4, MITF, NR3C1, and SOX2. (XLSX 2673 kb)
Genes (9): ACOT9, AMOTL2, COX5A, EED, GPAM, HSPA1A, KAT2B, SMAD1, VCP

Column: 427_2023_709_MOESM4_ESM.xlsx-SOX2_targets_enrichment-Unnamed_514
Caption: goal, we first performed enrichment analyses on the lists of the known targets of **4**  Supplemental data file 4. GO analyses of TFs KLF4, MITF, NR3C1, and SOX2. (XLSX 2673 kb)
Genes (9): ACOT8, AMOTL1, GNAI1, PDPK1, PSMD11, SEMA5A, TFAP2C, TTC5, TUBB2B

Column: 427_2023_709_MOESM4_ESM.xlsx-SOX2_targets_enrichment-Unnamed_515
Caption: goal, we first performed enrichment analyses on the lists of the known targets of **4**  Supplemental data file 4. GO analyses of TFs KLF4, MITF, NR3C1, and SOX2. (XLSX 2673 kb)
Genes (9): ACOT7, AXIN1, CCNG1, COPB1, GNAI2, GNB5, TCP1, TPMT, ZFHX3

Column: 427_2023_709_MOESM4_ESM.xlsx-SOX2_targets_enrichment-Unnamed_516
Caption: goal, we first performed enrichment analyses on the lists of the known targets of **4**  Supplemental data file 4. GO analyses of TFs KLF4, MITF, NR3C1, and SOX2. (XLSX 2673 kb)
Genes (9): CBX6, EXOC4, IRS1, NT5E, NTM, PPP2R5C, RPL21, TAB1, TCEA1

Column: 427_2023_709_MOESM4_ESM.xlsx-SOX2_targets_enrichment-Unnamed_517
Caption: goal, we first performed enrichment analyses on the lists of the known targets of **4**  Supplemental data file 4. GO analyses of TFs KLF4, MITF, NR3C1, and SOX2. (XLSX 2673 kb)
Genes (9): ARID1A, CTNNB1, FGF13, GLCE, IRS2, MTHFD1L, PROZ, RARA, TFAP2D

Column: 427_2023_709_MOESM4_ESM.xlsx-SOX2_targets_enrichment-Unnamed_518
Caption: goal, we first performed enrichment analyses on the lists of the known targets of **4**  Supplemental data file 4. GO analyses of TFs KLF4, MITF, NR3C1, and SOX2. (XLSX 2673 kb)
Genes (9): ARID1B, CBX5, EXOC5, FGF1, HSD17B1, KLHL13, MUC20, RPL23, ZNF354A

Column: 427_2023_709_MOESM4_ESM.xlsx-SOX2_targets_enrichment-Unnamed_519
Caption: goal, we first performed enrichment analyses on the lists of the known targets of **4**  Supplemental data file 4. GO analyses of TFs KLF4, MITF, NR3C1, and SOX2. (XLSX 2673 kb)
Genes (9): ADRB2, CCNA2, CPSF6, FGF10, FGF3, KIFC3, MGAT5, RPL22, ZNF354C

Column: 427_2023_709_MOESM4_ESM.xlsx-SOX2_targets_enrichment-Unnamed_520
Caption: goal, we first performed enrichment analyses on the lists of the known targets of **4**  Supplemental data file 4. GO analyses of TFs KLF4, MITF, NR3C1, and SOX2. (XLSX 2673 kb)
Genes (9): FGF4, GAS6, GPC1, LTBP1, PICALM, POU2F1, PRDM7, PRKCA, RBL2

Column: 427_2023_709_MOESM4_ESM.xlsx-SOX2_targets_enrichment-Unnamed_521
Caption: goal, we first performed enrichment analyses on the lists of the known targets of **4**  Supplemental data file 4. GO analyses of TFs KLF4, MITF, NR3C1, and SOX2. (XLSX 2673 kb)
Genes (9): ELF2, GPS1, HSD17B2, ICE2, IPO5, MED4, NUP160, PRR5, SMAD3

Column: 427_2023_709_MOESM4_ESM.xlsx-SOX2_targets_enrichment-Unnamed_522
Caption: goal, we first performed enrichment analyses on the lists of the known targets of **4**  Supplemental data file 4. GO analyses of TFs KLF4, MITF, NR3C1, and SOX2. (XLSX 2673 kb)
Genes (9): ARID4B, FGF5, FUT8, IFNG, MGAT3, NUP93, RPL12, TFAP2E, YWHAE

Column: 427_2023_709_MOESM4_ESM.xlsx-SOX2_targets_enrichment-Unnamed_523
Caption: goal, we first performed enrichment analyses on the lists of the known targets of **4**  Supplemental data file 4. GO analyses of TFs KLF4, MITF, NR3C1, and SOX2. (XLSX 2673 kb)
Genes (9): CAMK2B, CBX4, GSK3B, MAN2A2, MGAT1, PRDM1, PYCARD, SULT2B1, USO1

Column: 427_2023_709_MOESM4_ESM.xlsx-SOX2_targets_enrichment-Unnamed_524
Caption: goal, we first performed enrichment analyses on the lists of the known targets of **4**  Supplemental data file 4. GO analyses of TFs KLF4, MITF, NR3C1, and SOX2. (XLSX 2673 kb)
Genes (9): CAMK2D, GCNT1, GSK3A, MTAP, NR3C1, NT5M, PPP1CC, UBB, UBE2C

Column: 427_2023_709_MOESM4_ESM.xlsx-SOX2_targets_enrichment-Unnamed_525
Caption: goal, we first performed enrichment analyses on the lists of the known targets of **4**  Supplemental data file 4. GO analyses of TFs KLF4, MITF, NR3C1, and SOX2. (XLSX 2673 kb)
Genes (9): CLPS, FGF9, GPC5, LAMC3, LEF1, MAN2A1, TANK, TTF1, VDR

Column: 427_2023_709_MOESM4_ESM.xlsx-SOX2_targets_enrichment-Unnamed_526
Caption: goal, we first performed enrichment analyses on the lists of the known targets of **4**  Supplemental data file 4. GO analyses of TFs KLF4, MITF, NR3C1, and SOX2. (XLSX 2673 kb)
Genes (9): CBX3, IFNAR2, MGAT2, NR3C2, PRKCSH, PRKD3, RETN, RNF135, TMEM129

Column: 427_2023_709_MOESM4_ESM.xlsx-SOX2_targets_enrichment-Unnamed_527
Caption: goal, we first performed enrichment analyses on the lists of the known targets of **4**  Supplemental data file 4. GO analyses of TFs KLF4, MITF, NR3C1, and SOX2. (XLSX 2673 kb)
Genes (9): ACOT2, ATP2A3, CCND3, GPC4, LMAN1, MAP2K3, NR2C2, SMURF1, UBC

Column: 427_2023_709_MOESM4_ESM.xlsx-SOX2_targets_enrichment-Unnamed_528
Caption: goal, we first performed enrichment analyses on the lists of the known targets of **4**  Supplemental data file 4. GO analyses of TFs KLF4, MITF, NR3C1, and SOX2. (XLSX 2673 kb)
Genes (9): ACOT1, ATP6V1G3, CAV1, CCND1, DLL1, RIPK1, RNF139, RNF43, TNFAIP3

Column: 427_2023_709_MOESM4_ESM.xlsx-SOX2_targets_enrichment-Unnamed_529
Caption: goal, we first performed enrichment analyses on the lists of the known targets of **4**  Supplemental data file 4. GO analyses of TFs KLF4, MITF, NR3C1, and SOX2. (XLSX 2673 kb)
Genes (9): ARID2, ATP2A2, CBX2, GPC6, LMAN2, MAP2K1, PRKD2, TFAP2A, THBS1

Column: 427_2023_709_MOESM4_ESM.xlsx-SOX2_targets_enrichment-Unnamed_530
Caption: goal, we first performed enrichment analyses on the lists of the known targets of **4**  Supplemental data file 4. GO analyses of TFs KLF4, MITF, NR3C1, and SOX2. (XLSX 2673 kb)
Genes (9): ARHGEF10L, AURKB, CA12, CNOT10, LHCGR, LMO1, NHLRC1, SLC17A5, UBE2F

Column: 427_2023_709_MOESM4_ESM.xlsx-SOX2_targets_enrichment-Unnamed_531
Caption: goal, we first performed enrichment analyses on the lists of the known targets of **4**  Supplemental data file 4. GO analyses of TFs KLF4, MITF, NR3C1, and SOX2. (XLSX 2673 kb)
Genes (9): CBX8, CHD4, GCNT3, MSX2, NQO1, RNF2, RPL27, RPS9, SMAD6

Column: 427_2023_709_MOESM4_ESM.xlsx-SOX2_targets_enrichment-Unnamed_532
Caption: goal, we first performed enrichment analyses on the lists of the known targets of **4**  Supplemental data file 4. GO analyses of TFs KLF4, MITF, NR3C1, and SOX2. (XLSX 2673 kb)
Genes (9): ADPRM, AURKA, CHML, IL2, LAMC2, LMO2, NFYA, SMAD2, TPM4

Column: 427_2023_709_MOESM4_ESM.xlsx-SOX2_targets_enrichment-Unnamed_533
Caption: goal, we first performed enrichment analyses on the lists of the known targets of **4**  Supplemental data file 4. GO analyses of TFs KLF4, MITF, NR3C1, and SOX2. (XLSX 2673 kb)
Genes (9): HSPD1, MTR, NFYB, RPL15, RPL29, RPS7, SMAD7, SSU72, TFAP2B

Column: 427_2023_709_MOESM4_ESM.xlsx-SOX2_targets_enrichment-Unnamed_534
Caption: goal, we first performed enrichment analyses on the lists of the known targets of **4**  Supplemental data file 4. GO analyses of TFs KLF4, MITF, NR3C1, and SOX2. (XLSX 2673 kb)
Genes (9): APOL1, ERBB2, KCTD1, LAMC1, NR4A2, PTGES2, RPL28, SMAD1, TPM3

Column: 427_2023_709_MOESM4_ESM.xlsx-SOX2_targets_enrichment-Unnamed_535
Caption: goal, we first performed enrichment analyses on the lists of the known targets of **4**  Supplemental data file 4. GO analyses of TFs KLF4, MITF, NR3C1, and SOX2. (XLSX 2673 kb)
Genes (9): BMP2, GAD1, KCTD6, MAPK1, POM121, RND2, RPS8, TAF9B, TFAP2C

Column: 427_2023_709_MOESM4_ESM.xlsx-SOX2_targets_enrichment-Unnamed_536
Caption: goal, we first performed enrichment analyses on the lists of the known targets of **4**  Supplemental data file 4. GO analyses of TFs KLF4, MITF, NR3C1, and SOX2. (XLSX 2673 kb)
Genes (9): ADH7, C1GALT1, CCNE2, IL6, RND3, RPL18, RPS5, UBE2H, ZNF286A

Column: 427_2023_709_MOESM4_ESM.xlsx-SOX2_targets_enrichment-Unnamed_537
Caption: goal, we first performed enrichment analyses on the lists of the known targets of **4**  Supplemental data file 4. GO analyses of TFs KLF4, MITF, NR3C1, and SOX2. (XLSX 2673 kb)
Genes (9): BCHE, CBX5, CCNE1, CHD1, GAD2, GNS, GTF2F2, NR4A3, TCF7L2

Column: 427_2023_709_MOESM4_ESM.xlsx-SOX2_targets_enrichment-Unnamed_538
Caption: goal, we first performed enrichment analyses on the lists of the known targets of **4**  Supplemental data file 4. GO analyses of TFs KLF4, MITF, NR3C1, and SOX2. (XLSX 2673 kb)
Genes (9): CNOT11, COX6C, FANCD2, GSN, LDHC, LMNB2, SLCO2A1, SMAD3, TCF7L1

Column: 427_2023_709_MOESM4_ESM.xlsx-SOX2_targets_enrichment-Unnamed_539
Caption: goal, we first performed enrichment analyses on the lists of the known targets of **4**  Supplemental data file 4. GO analyses of TFs KLF4, MITF, NR3C1, and SOX2. (XLSX 2673 kb)
Genes (9): CNTN5, GRHL1, GRM3, JMY, LDHB, NR1H2, RRM2, SNRPG, TBL1XR1

Column: 427_2023_709_MOESM4_ESM.xlsx-SOX2_targets_enrichment-Unnamed_540
Caption: goal, we first performed enrichment analyses on the lists of the known targets of **4**  Supplemental data file 4. GO analyses of TFs KLF4, MITF, NR3C1, and SOX2. (XLSX 2673 kb)
Genes (9): ADGRE2, CHST11, CYCS, DPEP3, FAH, FKBP4, KLHL25, NR1H3, TAF15

Column: 427_2023_709_MOESM4_ESM.xlsx-SOX2_targets_enrichment-Unnamed_541
Caption: goal, we first performed enrichment analyses on the lists of the known targets of **4**  Supplemental data file 4. GO analyses of TFs KLF4, MITF, NR3C1, and SOX2. (XLSX 2673 kb)
Genes (9): CYP8B1, GRM2, IFNAR1, LDHD, NABP1, PSMD11, SRP68, TAF12, UBE2B

Column: 427_2023_709_MOESM4_ESM.xlsx-SOX2_targets_enrichment-Unnamed_542
Caption: goal, we first performed enrichment analyses on the lists of the known targets of **4**  Supplemental data file 4. GO analyses of TFs KLF4, MITF, NR3C1, and SOX2. (XLSX 2673 kb)
Genes (9): CBX4, COX16, COX20, CYP26B1, GCK, SLC26A2, SNCAIP, ST3GAL4, ZNF184

Column: 427_2023_709_MOESM4_ESM.xlsx-SOX2_targets_enrichment-Unnamed_543
Caption: goal, we first performed enrichment analyses on the lists of the known targets of **4**  Supplemental data file 4. GO analyses of TFs KLF4, MITF, NR3C1, and SOX2. (XLSX 2673 kb)
Genes (9): CALCRL, CHST15, EEF2K, HIPK2, PDP1, PRR5, TAF13, TCF7, UBE2C

Column: 427_2023_709_MOESM4_ESM.xlsx-SOX2_targets_enrichment-Unnamed_544
Caption: goal, we first performed enrichment analyses on the lists of the known targets of **4**  Supplemental data file 4. GO analyses of TFs KLF4, MITF, NR3C1, and SOX2. (XLSX 2673 kb)
Genes (9): AGBL4, ALDH4A1, GRM4, NOTCH1, PLCG2, SUPT6H, VDR, YWHAE, ZNF804B

Column: 427_2023_709_MOESM4_ESM.xlsx-SOX2_targets_enrichment-Unnamed_545
Caption: goal, we first performed enrichment analyses on the lists of the known targets of **4**  Supplemental data file 4. GO analyses of TFs KLF4, MITF, NR3C1, and SOX2. (XLSX 2673 kb)
Genes (9): ADGRE5, CBX2, CUL5, GSK3B, HMOX1, NUP160, PDP2, PRSS41, ZNF180
